Paper: PMC9250861
Source: Rummagene, which extracts columns of genes from supplementary tables. Genes are given as human symbols even where the study used another organism, and not in the table's order.

Column: jgo-33-e50-s006.xls-jgo-33-e50-s006-Table_S6_Gene_list_detected_in_high-grade_serous_carcinoma_by_next-generation_sequencing; jgo-33-e50-s006.xls-jgo-33-e50-s006-Unnamed_1
Caption: observed in the p53-null type STIC (H) but identical to that in the HGSC (**Table S6**)  Table S6Gene list detected in high-grade serous carcinoma by next-generation sequencing
Genes (7): BRCA1, CDC73, RAD50, ROS1, SDHB, TP53, TSC2
